Paper: PMC12176300
Gene lists read by software from the paper's tables and supplementary files (Rummagene). Names were converted to human gene symbols, whatever the organism studied; row order is not kept.

Column: ppat.1012276.s007.docx-0-Unnamed_0
Genes (11): IL6 IL2 IL4 IL9 CXCL1 IL10 IL5 CXCL10 IL15 IL17A CCL2
